Source: Rummagene, which extracts columns of genes from supplementary tables. Genes are given as human symbols even where the study used another organism, and not in the table's order.

Genes (38): ABL1, AMACR, CDK1, CRISP3, CTHRC1, DLX1, ECT2, ELAVL2, ELF3, ERG, ETV1, FOLH1, GALNT3, GDF15, GOLM1, HOXC6, INSM1, KLK12, MUC12, MYO6, NUSAP1, OR51E2, PCSK6, PDK4, PHF12, PTOV1, RRM2, SIM2, SLC44A5, SOX4, SPINK1, SPP1, TFF3, TOP2A, TOX3, TRPM4, TWIST1, UBE2C
Column: 12885_2016_2127_MOESM2_ESM.docx-0-Variable

Paper: PMC4746764
